Paper: PMC11894329 (part 2 of 3)
Source: Rummagene, which extracts columns of genes from supplementary tables. Genes are given as human symbols even where the study used another organism, and not in the table's order.

Column: mmc2.xlsx-DEGs_G4vsG2-SYMBOL
Genes (2286): LGALS3, CBR1, S100A3, TRPT1, ZNF490, ACOX1, ZC3H6, FAM89B, SNCA, OTULINL, PAK4, DAZAP1, ZNF280B, MAPK12, TMEM45B, ZNF837, DENND1A, PVR, FBXO5, ICE1, SDHAF3, COMT, SRI, RPS19BP1, GNG5, HDGFL3, ANGPTL4, REG1A, CDKN1B, DHRS1, TOMM34, TMEM238, MMGT1, SLC38A10, TRIM27, ENTPD6, PKIB, COQ9, C5, PPP2R5C, KRTCAP2, NFYC, MISO1, CTSC, OSBPL11, PPP5C, TSC22D1, PNMA1, ARHGAP1, CPT1A, DOCK7, CBX4, CTNNAL1, ERLIN1, ZC3H3, PDK1, PCGF1, HSBP1L1, ARHGEF12, CORO1C, CLASP2, ARHGEF38, SNRPC, DCAF1, COP1, C1QL3, SYCP2, TRIM37, RNF14, EBNA1BP2, SYNGR4, ABLIM1, MED13, UBA2, RUFY1, ZNF678, CD99, ZNF217, FAT3, CDH1, IFITM1, MFSD1, PINK1, HSPA12B, SP110, TM4SF18, ARPC1B, TMEM33, ANKRD36C, KIAA2012, RAET1E, CHAC2, SLC38A6, FDXR, ALKBH6, SFT2D2, LY96, ZNF286A, CST1, TWIST2, IFI6, BAK1, ID1, EIF4A3, INTS9, TMEM259, RAB11B, WRAP53, USP13, DGLUCY, C2orf76, CAMKMT, DNM1, EEF1A2, CIMIP6, SERPINB1, HEXB, CNEP1R1, DMAC2, THAP11, SAMD9, PGK1, GPT2, SRPRA, NUTF2, LYST, LACTB, MECOM, LRPAP1, SCPEP1, SNX1, GNG12, YIF1A, WNT7B, AXL, ELF1, PSMC4, TMEM121, SMARCD2, FSTL3, PMF1, RIMKLB, FXYD3, ITIH5, VTN, AMBP, POLRMT, OGA, EIF3B, PRNP, RLIG1, ZRSR2, SNTB1, CENPQ, LETMD1, NR4A1, PQBP1, HAGH, PCBP2, MXD4, COQ6, SNRK, KRT17, PPIB, LEMD3, SERINC1, HEXIM1, CCNY, CHIC1, PHYH, HDAC1, ATP11A, SLC2A4RG, UCN, KIF21A, PES1, C1QL1, SLC23A2, USP9X, LGALS4, MYO1C, GAS2L1, PDXP, FER, FAM171B, ARHGEF3, UBTF, ATP6V1C2, MVD, NGLY1, PPP6R3, TRIM31, RARRES1, CMC1, AKT2, DIPK1B, ARID5B, MXRA7, DDX19A, TAF8, EFHB, EFR3B, CPT1C, CRYBG3, USP31, DUSP14, EIF2AK1, SIRT6, EDC3, ADAM19, MDH1B, HACE1, GNAI1, CHRAC1, CSNK2A1, AP1M1, CSTA, ANAPC11, AKT1S1, MPZL1, FTO, SPRYD3, TMEM263, RPL37, ADNP, SYNGR2, NPHP1, C1orf174, PIGW, CREB1, RAB40C, FTCDNL1, MESD, PCCB, DCK, BMAL1, TRAPPC6A, RTN2, RAB3D, HDLBP, POGLUT2, ATP23, MIDN, PI4K2A, MED11, CPNE3, KDM5A, CDIN1, AKAP11, TRMT1, TRMT2A, ABHD11, DROSHA, VOPP1, SERPINB6, TRPC6, TTR, ZNRF2, LDHD, CBFB, ANAPC10, SYT12, CHURC1-FNTB, H2AZ2, DDX56, STX5, SDC1, SART1, PREPL, MOAP1, RPL22, SNF8, C1orf53, TTC23, EI24, NUDT8, ARFGAP1, SMIM30, THAP1, HEATR3, KXD1, PLK4, MYO5B, LRP3, COX8A, MBNL2, CCDC61, MIPEP, VPS37D, GTF2E1, TMEM243, MITD1, RPS18, DAP3, SCN1B, POLR2I, C15orf61, CCL2, IPO8, IDH3G, DTYMK, FKBP2, PPP2R2D, KAT6A, FGD6, UBE2L6, TOR1AIP2, TTC9, NDUFAF3, CHMP1A, PIK3C2A, TMEM98, LDLR, EPS15, FXN, UHMK1, ARHGEF10, NUDT15, CRYL1, PLIN2, LRIG1, RPS29, OGT, DGCR6, TSPAN7, XTBD1, CNIH4, ZBTB41, RIOK3, LTN1, PLSCR1, MTNAP1, MBOAT4, OTUD4, RTKN2, CYP51A1, MYC, TMEM150A, YOD1, MANSC1, PUS7L, CYB5A, TPRKB, ZDHHC4, KRTAP4-1, MAIP1, COPZ1, RC3H2, TMCC3, RCAN1, MBD3, MET, DDIT3, PELI1, ITSN2, SERPINB9, CXCL1, SLC41A2, MMAB, HINT2, DBN1, PCYT2, DGKH, SLC2A12, GSN, PRICKLE3, PIGA, RILPL2, PHGDH, TMBIM1, CHGB, RPP21, FOXJ2, ARMC1, RNPEPL1, TADA3, PHKG1, STK17B, GPD1L, PER2, PPP1R3D, FEM1B, CTU1, DPY19L2, VRK3, ANXA3, PGC, DUSP7, BICD2, PHLDA3, ABHD17A, CMAS, RMND1, RWDD3, SH3BGRL3, DSG2, CCDC71L, ZFP91, CCDC51, WDR20, NMI, SAMD5, ACOX2, GIGYF1, CD24, ETHE1, PSENEN, FGD4, VGLL3, UBQLN1, SFN, CRYAB, MTUS1, NOXA1, IKBKG, DDTL, C6orf52, ATRAID, RBBP7, NOC3L, UBE2I, BTBD1, CTBP2, QTRT1, TRAIP, TROAP, DOLK, KCNK6, NBEAL1, RRS1, SLC9D1, TRAPPC10, UTRN, TWSG1, PLCXD2, STK39, PRMT9, LNPK, PTPN20, DPAGT1, LRRC59, ECH1, CETN2, PCSK5, HEG1, TAF10, PICALM, FKBPL, VAT1, CXCL8, ROCK2, C1S, VWA1, APOL2, IBTK, ENSA, TBL1X, HK1, DCPH1, RBM14, PM20D2, GOLIM4, GCLC, VPS37B, PNO1, NOB1, ITPKC, REV3L, FCHO1, CASD1, HDGF, RRP36, GALNT11, H3C2, NUDCD2, AIFM1, SGMS2, MRPL44, NIT1, RMDN2, DHRS7, GALNT18, FAIM, ACTR5, MCCC2, RPL29, SCAMP2, HADHA, CNPY3, HAUS6, PAK2, LMO7, MFSD2A, CSNK2A2, ZBED6, RASSF6, PTPDC1, SMIM29, RRAGC, NACC2, TBC1D17, FIG4, UNC50, SCYL2, CENPK, APOLD1, CXCR4, ARL8A, TGFB1, HSPA1A, MYBL2, ZNF585A, CD151, UPRT, RSPO3, NOC2L, B2M, CDKL5, SLC66A2, MARVELD1, PIP4K2A, AP1S1, MTERF3, SLC46A3, MPV17L, USP22, RNF187, FNIP1, FKBP10, QTRT2, NBDY, NDUFB3, TFB2M, GLG1, CANT1, TRIM69, TMOD1, AKR1B15, R3HDM2, RDH11, TOGARAM1, CENPM, ZMYM2, NR2C2AP, SNRNP25, PFDN1, CEPT1, CCDC28A, GOT1, MT-CO3, APBB3, RABGEF1, CLCN6, PEG10, CRYZ, EPM2AIP1, NHLRC2, COL1A2, CYB561D2, BPHL, RPL6, PRPS1, PTBP1, ATAD3A, ALAD, SULT1A4, KLK10, MT-ND3, NFIL3, BID, PITPNA, DDX5, ZBTB21, PMPCA, ETFDH, GLTP, TNFAIP8L2-SCNM1, COPA, SLC7A11, VLDLR, RSAD1, PSMA3, KGD4, FNIP2, FSCN1, DERA, NFATC1, NDUFC1, RPS15, MACROH2A2, RANBP2, SUMF2, PARD6B, GDI1, GEMIN2, MOSPD3, ECT2, POLR2F, LAGE3, NUDT16, GM2A, FGF2, MRPL2, TSPAN15, WDR62, ERCC5, RNF10, CALD1, FHIP1B, ZNF449, HSPA1B, RFC1, KRR1, MIGA1, MINDY2, SAMTOR, SLC25A10, TM2D3, NBAS, KNOP1, CSNK2A3, SPATA2L, DBR1, CRISPLD2, TKT, KCTD18, THEM6, CAVIN1, RESF1, POLR3H, CCZ1B, CYBRD1, EMD, MBOAT1, ALX1, ACSM3, RSRC1, SPAG1, AP2A1, PPP3CC, GATM, EMP2, CD74, CNOT2, TLR1, GALT, SEMA3B, EMC7, HEMK1, TRAPPC6B, TIMM29, EDEM2, SOCS7, EBI3, ENTPD4, PAIP2, NSMF, C1orf56, CKAP4, DCPS, HERC3, CINP, SRD5A3, SEC24A, THRB, SLC30A1, SNRPN, GADD45A, FKBP9, QSER1, JMJD6, ZIC5, RIF1, COA6, ATP5MC3, FAM131C, ZNF691, CEP295, MBNL1, IL1R2, AMOTL1, TIMP4, MTCL1, DPP7, PSMB4, CACUL1, MARCHF5, SSR3, XBP1, EBAG9, UST, SLC48A1, AKT1, MALL, TTC39C, LDHB, FSTL4, CDR2, KCTD1, PPFIA1, MAP2K1, EXOC7, ZNF672, TPP2, SULT1A3, POLE3, LYSET, ZNF644, SDHB, ENTR1, ANKRD13A, TIMP1, GNPAT, VASP, SERPINE2, DCTN3, MIMS2, IFITM2, GSK3A, ITPR2, BABAM1, UBE2Z, ERICH5, TMBIM6, MNT, ITGAM, CYP4F11, TOM1, ARFGAP3, ABHD17C, NACA2, CAPRIN2, LOC107984142, SCGB2A1, PLCD1, TMED7, EAF1, E2F2, F2RL1, ZFYVE21, FAM168A, CYB5R5, MRPS25, NET1, UBE2A, MGAT2, NR6A1, PIK3CB, PARP3, PRKACB, PRORP, ACTR6, NEK1, ABHD14A-ACY1, HSP90AB1, CDK5RAP1, GTF2H2, ERH, RTKN, CTSF, TMEM50A, PXN, LDLRAD3, CAPG, ULBP3, ZBTB34, HERC1, VAMP7, SND1, ARL6IP4, HES1, MCRIP1, GPR137, C5orf15, HYPK, PPME1, WTAP, SWSAP1, TMEM134, C11orf68, RNF126, ZBTB43, BBS9, GSTA1, CMTM8, PRR5, SCNM1, NDUFS8, SLC35G2, CACNA2D1, NTPCR, PPP1R3C, DENND4A, TZMP1, FER1L6, CD70, PDK4, N4BP2, MCEE, KLHL28, FBXW2, CDS1, SPACA6, CFAP206, SPX, CHD9, DMXL2, KHDRBS3, LCN2, HEXA, PYCR3, DET1, ASAP1, RETREG2, MRPL32, WWOX, UBE2Q2, WDR83OS, GDAP2, SRBD1, GNB2, SMIM20, ADH1B, CCZ1, AMOTL2, CALU, NFKB1, CFAP263, AAMP, ASS1, MRPL39, SECTM1, RASSF3, DENND6A, IQCH, ACAP2, ACYP2, CEP170, LETM1, PTPRD, NT5M, ACY1, PEMT, ATP11B, SBF2, PROS1, IP6K2, H3-3B, CCDC174, BLOC1S4, FKBP11, TMEM135, CLDND1, MRPL33, TIA1, PSMA5, MAGI1, ULBP2, SLC3A1, ACAD8, ZBTB7A, NHP2, GEMIN6, CHPF, F8A3, KRT10, RNF19A, DIMT1, GPKOW, ISG15, CRMP1, CNKSR2, PTAR1, SGPL1, F5, MT-CO1, PRKAR2A, H2AC20, ERICH1, RUMY4, PDIA4, ADAP1, MTREX, ILKAP, CAPZA1, FIBP, ASCC3, F2RL2, PDZD8, ETV3, EXO1, TMEM230, ABCA1, FRK, SNX3, NIPSNAP1, FAM8A1, DENND4C, FBXL12, CDK7, PRPF3, NUBP1, GLB1, MOB2, PYGB, RAB1B, PTP4A1, TIAL1, SLC25A46, TMEM116, TTC39B, CARMIL1, TMEM128, SCAND1, ZFAND2A, TFAP2C, EML1, COL5A2, ZRANB3, GAS6, ZBTB11, G6PD, AUH, ESYT2, SLC39A11, MTPAP, GOLGA8B, ACKR3, MAD2L1BP, ATG101, NUP43, AADAT, TTC17, COX6C, CARM1, HOMER3, TFAP2A, UBN2, RCAN3, DCTD, CBY1, ANKRD36B, CHPF2, POP7, MORC4, U2AF1, PSMD12, TYW2, HSF1, RPS2, FH, ATL2, CENPS-CORT, PIK3R3, SPATA6L, AIRIM, MUC3A, ADRB2, MPP3, PRKRIP1, ARL16, ALKBH3, SGCB, PTPRJ, TRIM39-RPP21, RANBP3, CLDN12, APIP, SDSL, LAMP2, CCT6A, CDC42, WAC, TRAPPC2, SLC17A5, TNFSF9, VIPAS39, RMC1, GEMIN5, ASF1A, HSPA8, ZNF24, CD47, SMN1, SON, NPAT, PFN1, CD59, ABI1, LNPEP, AKAP8L, TESC, ARSB, LRIF1, GNAQ, BPNT1, PNMA8A, SNRPB2, AQP3, TLE4, LMF2, TMEM14C, CPPED1, CDK5RAP3, FHIT, EFCAB7, MAOA, PDK2, ARL5B, AHCTF1, MED18, ERGIC1, MRPS35, EDA2R, NDRG1, CLUH, TPRG1L, RNF168, SLC30A4, CUTA, ARL10, ZDHHC5, BRCA1, PHF19, TRIM21, PPM1A, IFIH1, ABCC1, CNTLN, LRP6, RCHY1, TLE3, BRF2, RGS9, ANXA2R, RBBP9, FBXL4, ATP5F1D, STAM, GABARAPL1, ANKS6, ASF1B, VPS35, CHMP1B, MOB1A, STEAP1, DCAF6, COX6A1, CC2D2A, FNTB, PCLO, PCGF2, AGO1, CCDC71, PPP2R2A, PEX7, EIF6, LCMT2, NDRG2, ATXN1, ZNF383, TMEM179B, EBP, NPAS2, ZDHHC13, AEBP2, SLMAP, FXR1, VSIG10, CABYR, TOB1, EID2, PHIP, FDFT1, WDR4, EIF2AK2, TMED7-TICAM2, SH3GLB2, CAVIN3, MRPL19, USP34, RELL1, NAXD, KLHL29, GON7, TOPBP1, MPV17, SAPCD2, HIGD2A, PLAT, SERINC2, TBCC, MTMR9, RAD52, GAPDH, RHCG, INTS2, SACS, EMG1, CAMSAP2, FAM217B, CERK, LIPA, GC, LGR6, ICA1, UAP1, BCKDHA, MRPS31, CLIP1, CP, HOXB7, PDF, RAP2B, SDHA, BAG3, PPP1R14B, PRKAB1, ABHD3, RHBDD1, RAB7A, PEX39, HDIP1, MIF, GAR1, ZNF25, FBN2, BMP4, SMAD5, EDARADD, ID3, LMO4, RAB38, VPS35L, UBA1, DCTN2, DDT, STRN4, CRLF3, TRAF6, URI1, CNTNAP3B, TMTC2, AEN, PECAM1, LDAF1, LGALS3BP, CASTOR2, NOL4L, WDR54, SKA2, METRN, HSCB, SERTAD2, SMKR1, DHODH, SLC39A4, UBE2C, DENND5B, DHRS3, FAAH2, PXMP4, TCIM, FTH1, ZCCHC8, MAP6, ZNF668, TMTC3, UGT1A9, CCNE1, ZNF487, WNK2, PSME1, FRYL, SET, AMIGO2, TLNRD1, DUSP12, PKMYT1, TNKS2, AVL9, L3HYPDH, IMP4, RBM42, NKIRAS1, PIGR, TMEM248, EFNA5, DUS1L, KBTBD11, SENP5, CRACR2B, CCNQ, SEC22C, TMED9, DNAJC3, LYSMD4, KCNK5, JOSD2, CDK12, YWHAQ, THAP4, PPP3CA, RFX7, CEBPA, CEBPB, SLC51B, ADD3, SULT1A1, HNRNPAB, ANKRD50, HMGA1, DEFB1, PIK3CA, CCNE2, NMU, CYB5D2, CCNT1, EEF2, EFNB1, ZBTB49, MANF, PPIL3, TBC1D20, CSNK1A1, ZBTB35, H3C3, SLC35F6, MOCS2, SMAD4, CFAP298, NPIPA1, SF3A2, KIFBP, NUDT4, MAP3K4, FAM234B, EPS8L2, SMCO4, MRPL30, LRRC58, DNAJC17, KLC2, ZBED1, ESRRA, RARB, PARP1, CDK13, CCDC136, PPP4C, FNDC3A, BAMBI, MYDGF, PDLIM7, C6orf62, NUDT4B, HID1, HGS, ARV1, UBA5, CDK2AP2, MACROD1, PAIP2B, TRPM2, DRC4, PDHA1, ST8SIA4, RABL2A, UXS1, TRIB1, DYNLT3, MRPS24, NAV2, DYNLT1, SLC15A4, PRDM1, PPP2CB, DUSP5, RAB2B, ADAM15, MIDEAS, PAFAH1B3, JMJD1C, SLC27A2, FUCA1, SENP2, GEM, UBQLN4, DLC1, PPTC7, SELENOM, GOLGA6L9, RICTOR, TSC22D2, SVBP, RPL18A, QTGAL, C1orf35, DCTN5, CPLANE1, WDSUB1, ZNF770, EFNA1, INSR, CARD8, ATP6V0B, RPN1, PKN2, CDT1, PUS3, PRRX2, DICER1, DLG5, SNRPE, VPS53, U2AF2, RPS6KA6, THRAP3, BTBD3, HSD17B10, NR2F2, C16orf95, CSTB, ENDOG, AGBL3, RANGRF, CHN1, MPV17L2, DENND11, TFDP1, WWC3, MID1IP1, PDGFA, TMEM43, YWHAG, SDHD, FXYD5, CDK9, NSFL1C, EAF2, ANP32E, NUP133, COPS2, LPCAT1, OSGIN2, MISP, TRIP11, RAD54L2, ARCN1, ALYREF, CASP2, NT5DC2, RAD23A, PYROXD1, BICC1, COL1A1, GOLGB1, EIF2S1, DYNLRB1, TFPI, DRG1, CHLSN, GOLGA7, SDF2L1, KPNA3, PEX11G, PTBP3, SERPINF2, PPDPF, MRPL9, NF1, LAMTOR2, EXOSC4, HELZ, APH1A, CSNK1G1, MRPL49, AKR1B10, IPO7, PKN1, SEC61A1, NOP16, TECR, TRMO, MAFF, BRMS1L, ACSL5, SPIRE1, RALGAPA1, RMDN3, LYSMD1, AKR1A1, MBD2, NKX3-1, CKB, TSR2, APC, HIKESHI, CEP20, TMEM41B, TPMT, APLP2, FAM50B, RP2, USP5, LRRK2, LSM7, TINF2, EEA1, ALDH3A1, TCIRG1, SEM1, SLC25A45, DNMT1, PSAP, MAGEH1, QPRT, METAP1, TIPIN, CDCP1, DNASE2, RAB10, NKRF, GATAD2B, APOL6, PCBP4, CLIP4, EMC4, TWF2, NUDT11, FAM89A, ARSD, ANO6, EIF2S3, SRGAP2C, ERO1A, KIAA1328, JCHAIN, HNRNPK, VAMP2, MLH3, HNRNPH1, MED30, SHMT1, MEX3C, RABGAP1L, GNPTG, HNRNPH3, ELAVL1, YIPF1, TOR1AIP1, TGDS, CBLL1, CLTC, KIF14, SLC29A4, PIGG, DTX3L, TMEM69, CENPF, GABRA5, DYRK2, CPEB2, IGFBPL1, NDUFS7, SDC4, TDRD7, CKS1B, BRI3, BIRC7, ZSCAN5A, PJA2, OARD1, TRMT10C, DIAPH3, CBR3, GTPBP8, EDEM1, BUD23, IVD, FUOM, NME2, INO80E, CCDC74B, THOP1, AVEN, SMN2, IFT25, DNAAF2, IFNGR1, SOX4, AP2B1, UBXN2A, H2BC21, CYC1, CCS, COXFA4, XIAP, NTAN1, IFITM3, UHRF2, STIM1, MAPK1IP1L, CDADC1, TRIM3, SAA1, TGFB2, UQCC4, SLC16A3, EIF3F, NOL7, CPD, UTP25, NUBPL, SFXN1, RAVER2, TLK2, TREX1, CSF1, USP53, CHST11, ADH1C, DECR1, S100A8, KLF3, BRD10, GLYCTK, AKIP1, TEAD1, SLK, RNF130, TSPAN1, UGDH, MIER2, DDOST, RELA, ARL4D, TRIP12, GPAT3, IL6ST, C4orf46, MYBBP1A, AGTR1, PLA2G4A, SRSF5, CAP1, FGFBP1, MRPL10, EIF3L, PSMB8, TOMM40, NUAK2, ZPR1, SPEF1, HSPB1, LPCAT4, TSPAN3, TUT7, ATP5F1A, SNRNP35, CCDC125, HNRNPA2B1, PRODH, COL12A1, KYAT1, RRAS, CEP350, AKAP12, FAM174A, HLA-F, CD63, APOBEC3B, SPINK7, RSBN1L, AAR2, CEP120, PIGO, PITX1, PDS5A, IPMK, KIF18A, AGT, HTD2, RIN1, PPP2R5A, EIF3K, CPE, PLP2, IGFBP1, TRPM7, AIP, GDPGP1, CYB561, MCOLN1, DTNB, OIP5, MID1, ADIPOR2, SKP2, ZNF273, RIMOC1, MTHFD2, UBL4A, FRS2, CTDSP1, MYO9A, RAPH1, WDR76, NIPAL3, BCL10, RTTN, JUND, CLPTM1L, PABIR2, COX7B, NVL, RBFOX3, CD46, WNT3, TCTN2, AHR, LOC102724594, PEX1, NPIPA2, GIPC1, CAVIN2, PITX2, OSBPL8, DIS3, RHOQ, FXR2, PDCD6, ADGRG6, EPB41L4B, NDUFA1, QPCT, TRIM59, MORC2, DVL2, SPRY1, PMM1, LIFR, PHACTR2, B9D2, PIP4P1, RPRD1A, ISOC1, PDE6D, MNX1, BLOC1S6, MLLT3, GAST, ECHDC2, S1PR2, NCOR1, ZC3H4, HEY1, ATMIN, TMEM37, SRSF1, ACBD3, KIF1C, CNOT6L, TNPO1, HYAL4, MICOS10-NBL1, WDR83, GADD45G, ACO2, HERPUD2, QDPR, KCNN3, RPS3, TMEM68, RSL1D1, UGCG, PCNX1, GRB14, CXCL2, ALAS1, NOTCH2, PITPNB, CYTH1, DST, SYNGR3, GOLGA5, SLC1A1, HNRNPA0, TUBG1, IFIT3, PDE4DIP, EWSR1, MARCHF6, STXBP3, RPL38, FAM24B, ACAD9, CDK20, TBC1D4, MIGA2, BRD8, CLINT1, PTGR2, SRRT, HSPA4, CFL1, CLMP, PSD, PCBD2, NRCAM, OMA1, SPRED1, SRC, THAP2, PRMT3, CYP1B1, NELFB, ZNF664, FES, ZMAT2, GRHPR, CBX6, SHCBP1, PTPA, ARPC4, BACH1, TRNP1, MTFR1, F13B, FIP1L1, RNF114, MYO10, HIPK1, ZFYVE16, UBE2M, ZNF576, TPI1, ANAPC15, PRAME, PIERCE2, ZNF654, ADO, ABHD4, CMBL, PLPP3, RAB35, ZNF148, RNASET2, SNX22, PHEX, TSPAN12, BLOC1S3, SLC38A2, CTNNA1, ATF4, SESN3, CASK, LAPTM4A, SPARC, GALNT12, NDUFA9, CST2, ZBTB18, UGT2B7, LEMD2, BOD1, AP5Z1, JUN, NEK7, FGFR2, GTF2H2C, DNAJA3, TBP, BCL2L1, CNOT1, TMEM74B, HABP4, PCDH9, ALDH6A1, DNLZ, CFD, PCSK9, MRPL16, LGALS8, LKAAEAR1, NSUN2, AKT3, RTN3, CD14, CLCN7, RBM17, TRIM38, TRMT112, CLEC19A, RPL18, APOBEC3C, ZC3H12A, PGP, ARHGAP5, PDCD2, HPF1, SVIP, FBXO36, AMH, GPRIN2, NR5A2, MT-ATP8, DGUOK, R3HDM4, SLC25A5, FBXW5, DAB2, PHF14, TTC4, VPS18, ANKRD40, JPT1, PIP4K2C, ATP2B4, NARS2, RTF1, SPIN4, SPAG9, KITLG, PPFIA3, HNRNPL, BABAM2, TRIM52, MLLT11, LCLAT1, SPATA7, KDM4B, NAA35, CDC7, SRGAP2B, PNKD, IRS2, NFKBIA, SPTY2D1, OAZ3, EIF2B3, SLC18B1, MFSD12, HNRNPR, CXCL14, FKBP8, CREBL2, SRSF9, STXBP1, ARSG, PAWR, ARAP2, QPCTL, KLHL9, NBL1, PMAIP1, MED29, GSR, C12orf75, ATP6V0C, RNF167, FAM107B, GFOD2, LIPH, TAOK1, SPIN3, ARF1, TMEM11, ATP6V0A1, CTPS2, CEP19, NPTN, TAFAZZIN, NLN, FKBP5, ENO2, RCOR1, MIER3, LPIN3, AKAP10, PSMF1, AJUBA, B4GALT2, TARS2, RAB5C, HMGA2, LYPLAL1, GDI2, NRP1, PAF1, CHGA, RTL8A, MRAP2, RMP64, OBI1, TUBG2, RASA3, NAA25, NR0B1, HECTD1, RBBP8, MSX2, SDHC, ATXN7L3, SUPT7L, PHPT1, NAPEPLD, UBE2T, FUT4, NUDT7, CHMP6, SAMD4A, CREG1, CHP1, ZNF292, DTD1, DOCK5, TK2, KBTBD3, NDUFV1, SNRPG, CLOCK, TMEM126A, TSPYL1, PLCD4, RASSF8, MAPKAPK5, ERAL1, AIFM2, SCFD1, BCKDHB, PET117, ATPAF2, TMEM35B, SAP30L, GATAD1, EEF1A1, MAN2A1, PLAUR, C8orf48, MANBA, MAPK6, CCN3, ITGAV, ITGA2, B3GNT7, STXBP5, FOXO3, MAP3K2, AHSA1, STMP1, TSEN15, NHSL1, MVK, TXNIP, RFX3, COQ10A, TOP2B, IREB2, CHFR, SELENOO, ARFGEF2, OSBPL6, KTI12, BRD3, CENPB, PTS, RPL7A, QNG1, SEC14L2, TFG, LSM12, ERBIN, VCPIP1, ABCB10, PUM2, THTPA, G0S2, JAK3, UCKL1, PPWD1, ATAT1, SAP130, SNRPB, ZNRD2, ADAT1, C9orf40, P3H1, AFTPH, ZNF444, GRSF1, BDP1, MAN2B2, CCDC142, LTO1, OGFOD2, SLC25A14, MARS1, RPL23, MTLN, THOC7, ZNF175, VPS72, FMC1, BCAT1, HMCES, RASSF7, EEF1D, DENND5A, MDH2, EVA1B, CCDC88A, SIRT1, PDIA5, SLC71A1, CASP3, POLR2L, ADD2, SLC7A6, GNA13, NOL3, ACTR3B, PLEKHB1, UBE2V1, UBP1, SMDT1, FOXD2, C8orf82, VPS13C, AKIRIN1, SHKBP1, SRGN, UBC, FAM241A, MTX2, ITM2B, POLR3B, WSB2, MAP3K21, EIF4E2, ATF3, CA8, ARSK, KRT80, UTY, CLNS1A, ZSWIM6, AP3S2, SUSD1, VPS54, ANKRD28, RPL21, ERGIC3, PF4, HSPE1, SGF29, TEDC1, TMEM205, ANXA10, MLF2, TUT1, SLC16A4, UGP2, GXYLT1, SPTSSA, STX12, UCK2, BORCS6, GOLM1, TMEM141, ZNF396, USP46, CTSV, B4GALT6, FANCD2, UBE2S, RTL8C, TOP6BL, CNNM1, TMEM184C, ANXA5, GGH, C6orf58, MED28, PCDHB2, ANKRD33B, PUS7, CCL26, SERINC5, TTC9B, CCDC163, PIGBOS1, RPS6KA3, EXOSC5, LMBR1, CETN3, MRPS9, CAMK1, BOD1L1, DLG3, BTG3, TMSB15A, LGMN, HP1BP3, IFI27, MEIS3, RRAGD, SEC24B, CCDC186, PWWP2A, CLK3, TMED4, OSGEPL1, ATE1, KYNU, ACAP3, ZYG11B, PROCR, GORASP2, STMN1, RCC1, ARL6IP6, NCOA2, MMP24-AS1-EDEM2, TPGS1, DDX19B, NDUFB4, SGMS1, ECI1, PNPT1, ANKRD26, COPS7A, AURKB, FAM111A, MYOM2, RIGI, MPHOSPH9, PRPS2, PPP1R16A, ECM1, SQOR, HEATR5B, SLC25A33, KCNJ2, ATP5F1C, PPP2R3B, FNBP1L, RNFT1, VPS52, TTC32, FOXK1, NFKB2, ETFB, SEPTIN2, ANGPT1, SMIM31, BIRC6, TXN, PITRM1, SLC25A36, SARAF, ABCD4, CYSRT1, USE1, H6PD, NUDT19, ABHD17B, COA8, ANTXR1, DPM3, B4GALT1, PDIA3, SLC4A7, CRTAP, RPL22L1, PIAS4, USP47, PSMB2, STRIP1, SRSF8, GNL3L, CPTP, TIMM21, TRIM16, LOC124904942, AGPAT2, FEZ2, HMGB3, NFKBIE, NHLRC3, EXOC6, CYTH2, SMCHD1, DNAJC14, BIRC3, FBXL20, MIIP, LRFN4, PTEN, RAB8A, IL15RA, MYL12A, GPR160, ANAPC7, PRR15, KIAA2013, WASHC4, ATP6V1G1, NPLOC4, SLC35F2, UQCC5, PPIL1, HKDC1, RAP1GDS1, PARVB, IPO5, PAFAH1B2, RUMY1, C21orf58, PSMG1, PTGFRN, BCL7B, NPEPL1, CTNNB1, RALGPS2, MIB1, PNPLA2, FEN1, CELF1, SGCE, XPNPEP1, GLP2R, RAD21, SSH2, OTUD3, SIRT2, ZNF605, GALNT5, CALM2, H4C15, TMSB4X, FUS, DDC, ERN1, NCSTN, PHF20L1, HACD2, LAMC2, AMPD2, CDR2L, EIF4H, MAGOH, CDKN1A, MRPL53, VPS13A, IARS1, ABTB1, CEBPD, PLSCR3, IST1, HSPA2, UBIAD1, B3GALNT2, RABEP2, SRP9, DMKN, MAPK8, ZNF12, HS3ST3B1, GLMN, PTPN3, S100A11, SMS, PRDX3, EBPL, FBXO44, POLR1F, H1-3, XPC, COL3A1, PPP1CC, ANKRD39, CHCHD5, TRIM45, COX5A, IL23A

Column: mmc3.xlsx-DEGs_ConfinedvsG2-ensembl_gene_id; mmc3.xlsx-DEGs_ConfinedvsG2-SYMBOL
Genes (359): HYI, RHCG, SERINC5, RAB38, DIAPH3, TOP3A, REG4, SENP2, CDC42, TMEM185B, SPP1, LRRC8A, C14orf132, COMMD5, CDCA5, C3, KPNA3, TXNRD2, SOCS7, DNAJC11, OSBP2, MB, KRT7, HMGN5, LURAP1L, LRRC59, GADD45B, NR4A1, LAD1, LTBR, SPHK1, RDH10, TK1, FGF2, CDCP1, PRDX2, CPT1C, ERBIN, PYROXD1, CRIP2, SPINK1, SLC38A6, ANKRD36C, AJUBA, SPIN3, IQGAP2, DPYSL3, CLDN11, GNG2, EDARADD, GLRB, BICDL1, ACSM3, TMC6, MBD3, UPRT, PFKP, HGS, KHNYN, FSTL3, PCYT2, TRAF1, LMO1, PECAM1, HYAL4, LIF, KIFC1, PCSK7, ADRB2, CDCA7, ZNF641, CRABP1, AGMAT, HSPA2, MTRF1, ALX1, TRIM32, SEMA3A, ELOVL4, TUBB2B, CLCN7, PITX1, ARHGAP18, CCN2, ADGRE5, AMOTL2, AIF1L, FAM76A, ZNF230, ANPEP, CAVIN1, SPEF1, CLK1, PICK1, DMKN, SAV1, JUN, RBM14, ATF3, TIAL1, CTTN, ISL2, EHD4, ZNF462, KRT20, CDCA8, THY1, BIRC3, RBM12, CLK4, PKP2, AGR3, UCP2, ZMYND8, SGTA, FBXW7, HAS2, FHL1, DCTN5, NPC2, KCNK6, CPNE4, PLK1, PCSK5, LNX2, NDUFAF7, DDX28, ARPC4, AUNIP, CCL26, ETNK2, RHOB, CDH6, MYADM, REEP1, CYSRT1, MELTF, NECTIN2, SP2, PDLIM7, THOP1, CGB1, ZNF708, ANO9, MEI1, CDCA2, PNPLA2, KLF2, DUSP19, VPS33B, EFTUD2, VPS37B, OSGIN2, TBC1D24, ERGIC1, CLDN3, KIF14, PGC, BROX, PYCR3, SRGN, FPGS, CACNA2D3, NIPAL4, FTCDNL1, MICB, LIMD2, AGBL3, TAGLN, APH1A, DEPP1, APOC1, CXXC4, TUG1, SUGCT, KRT19, SPIN1, CGB8, R3HDM4, KATNB1, BIRC7, NIBAN1, RIN2, CGB5, DAPK3, ARFGAP1, PRKAR1B, HOXC5, ZP3, MLLT11, NCAPD2, ANXA3, ZKSCAN2, ERO1B, POLR1E, CARNMT1, MDK, COL12A1, CXCL1, ARHGEF10, USP5, NOP2, SLMAP, SATB2, TMEM45B, CCDC169, NEDD9, COX7C, MMD, COTL1, KYNU, FBN2, TOMM40, CCN1, RAB11FIP1, RRP12, SIAE, ZNF185, C1S, TEN1, CAPN12, DUSP1, RBM42, GC, GRIK2, TRMT2A, SMTN, PDK4, IQCH, REG1A, CFAP184, RPL39, FBXO31, DUSP3, RFESD, RGS17, JMJD7-PLA2G4B, TNFRSF12A, DNAJC14, MYBL2, MKI67, SLC27A4, SLC29A1, HID1, COX7B, GPX3, MFSD2A, WDR45B, PTBP1, SLC52A2, ADAM23, CTNS, H4C11, CPE, NOC4L, SHKBP1, NT5DC2, GUCA2B, CYB5R3, FGG, C12orf75, ITSN1, GALNT4, QPCT, PADI3, CRABP2, TUBA1C, APOLD1, TGFB1I1, CDC20, DIO2, SOCS5, CCL15, CRACR2A, GAS2L1, SPTSSB, ETS2, RPS6KA3, FAM171B, TRIP10, LGALS4, PLD6, FAM131C, RCN3, TNFSF10, SLC25A10, KCNJ6, NAMPT, STEAP2, STC2, MCM2, PRKCE, PHGDH, ID4, TINAG, MRNIP, CNP, CLBA1, THEMIS2, CLHC1, FBXO33, STC1, BBC3, NR2F2, MUC3A, MAGI1, DUS3L, AP1M1, IGFBP7, GDF15, SELENOI, MISP, ATP13A3, NLE1, FN3KRP, ICA1, TMEM141, SLC35A4, JCHAIN, GAST, FER1L6, PLEKHH2, KLF11, PPP1R15A, TOE1, ASAP1, APPL2, CDKN1A, CA8, C3orf52, PPM1K, MUC5AC, TFF3, UHRF1, DLC1, KLF6, TUBB4B, TRIM22, ABHD14A-ACY1, GJB3, TUBB2A, DIRAS3, PANK1, ACTN1, BCL2L1, ACOT4, TMEM98, MYO7B, AKAP12, ZNF41, RNF146, DECR1, CTSC, PIGR, MCM5, KRT23, FOSL1, FOXA3, ATG9A
